Paper: PMC5369358
Source: Rummagene, which extracts columns of genes from supplementary tables. Genes are given as human symbols even where the study used another organism, and not in the table's order.

Column: v1.xml-Table_1-Target
Genes (8): ALK BRAF EGFR ERBB2 KIT KRAS RET ROS1
